Paper: PMC5723588
Gene lists read by software from the paper's tables and supplementary files (Rummagene). Names were converted to human gene symbols, whatever the organism studied; row order is not kept.

Column: ECE3-7-10379.nxml--Gene_transcriptome
Caption: We used transcriptomics in combination with phylogenetically informed annotation (Speiser et al., 201**4**)  Summary showing the presence or absence of transcripts corresponding to the eight haem genesALASALADPBGDUROSURODCPOXPPOXFECH
Genes (8): ALAD, ALAS1, CPOX, FECH, HMBS, PPOX, UROD, UROS
